Paper: PMC5423119
Gene lists read by software from the paper's tables and supplementary files (Rummagene). Names were converted to human gene symbols, whatever the organism studied; row order is not kept.

Column: cdd201750a.nxml--Gene
Caption: independence 1 and STAT3, was significantly altered after LSMCM application (Supplementary Figure S1B and **Table 1**)  Differential expression of varied genes at the mRNA level in HT29 cell modelGFI1bTGFBR2TCF7L2REG4HDAC5SMAD2MUC2PTGER2TCF7L2bRPS9APCPTPRHARHGEF4NAT1STAT3bAKT1TP53I3XBP1bC5CCL24CHST2IL1BPBX1bIL23RCOX1TYMS
Genes (21): AKT1 APC ARHGEF4 C5 CCL24 CHST2 HDAC5 IL1B IL23R MT-CO1 MUC2 NAT1 PTGER2 PTPRH REG4 RPS9 SMAD2 TCF7L2 TGFBR2 TP53I3 TYMS
